Source: Rummagene, which extracts columns of genes from supplementary tables. Genes are given as human symbols even where the study used another organism, and not in the table's order.

Genes (538): ABCA8, ACAN, ACTA2, ACTG2, ACY3, ADAM12, ADAM33, ADAMTS10, ADAMTS12, ADAMTS14, ADAMTS16, ADAMTS2, ADAMTS4, ADAMTS5, ADAMTS7, ADAMTSL1, ADGRA2, ADH1B, ADIPOQ, ADRA2A, AEBP1, AGR3, AGTR1, AJAP1, AKAP14, AKAP19, ALDH1A2, ALDH1A3, ALDH1L2, ALPG, AMY1A, ANGPT1, ANGPTL1, ANGPTL2, ANKRD66, ANTXR1, ANTXR2, AOC3, APCDD1L, APLNR, APOBEC4, ARHGAP28, ARMC3, ARSL, ARX, ASPN, AZGP1, BARX1, BASP1, BCHE, BGN, BMP4, BNC1, BPIFB3, C1QTNF3, C1QTNF6, C1orf87, C2CD4C, C5orf46, C7orf57, CACNA1G, CACNA2D1, CADM3, CALB1, CALB2, CALHM5, CAPN6, CAPSL, CBLN2, CCDC78, CCDC80, CCL11, CCL18, CCL19, CCL21, CCL26, CCN2, CCN4, CCNO, CD164L2, CD1A, CD248, CD36, CDC20B, CDH11, CDH13, CDH18, CDHR3, CDHR4, CES1, CFAP100, CFAP107, CFAP126, CFAP141, CFAP144, CFAP157, CFAP161, CFAP276, CFAP45, CFAP47, CFAP57, CFAP73, CFAP77, CFAP95, CFC1B, CH25H, CHRNA1, CIBAR2, CIDEA, CILP, CILP2, CIMAP3, CIMIP1, CIMIP2B, CIMIP5, CLDN10, CLEC2L, CLMP, CLXN, CNN1, CNTN1, CNTN4, COL10A1, COL11A1, COL12A1, COL16A1, COL1A1, COL1A2, COL22A1, COL25A1, COL26A1, COL3A1, COL5A1, COL5A2, COL5A3, COL6A1, COL6A2, COL6A3, COL8A1, COL8A2, COLEC11, COLEC12, COMP, COPZ2, CPA3, CPXM2, CREB3L1, CRHR1, CRISP3, CRISPLD2, CSAG1, CSAG3, CTHRC1, CTSG, CTSK, CXCL12, CXCL13, CXCL14, CXCL17, CYP26B1, CYP4B1, DACT3, DAPL1, DAW1, DCHS1, DCN, DEFB1, DEFB4A, DES, DIO2, DKK1, DKK2, DLEC1, DLX5, DLX6, DMRT3, DNAAF1, DNAI1, DNAI2, DPP10, DPT, DRC1, DSC3, DYDC2, ECM1, ECM2, EDIL3, EDN3, EDNRA, EFEMP1, EFNA2, ELAPOR1, ELN, EMILIN1, ENKUR, EPYC, EYA4, F13A1, FABP4, FABP6, FAM180A, FAM216B, FAM81B, FAP, FBLN2, FBN1, FBN2, FDCSP, FGF10, FIBIN, FILIP1L, FLG, FLNC, FLRT2, FMO1, FMO2, FN1, FNDC1, FOLR1, FOXE1, FOXJ1, FOXL2NB, FOXN4, FRMD6, FSTL1, FYB2, GALNT15, GAP43, GATA2, GATA4, GEM, GFPT2, GFRA1, GJB1, GJB2, GLOD5, GLT8D2, GMNC, GPC6, GPHRB, GREM1, GRID1, GRP, GSTA1, GSTT2, GZMK, HAND2, HAS1, HAS2, HIC1, HMGCS2, HMSD, HOATZ, HOXA1, HOXA10, HOXA11, HOXA3, HOXA4, HOXA5, HOXA6, HOXA7, HOXA9, HOXC10, HOXC9, HOXD1, HSPB7, HTR3A, HTRA3, IGDCC3, IGF2BP1, IGFL2, IGLL5, IGLON5, IHH, IL6, IL7R, INHBA, IRAG1, IRF4, IRX1, IRX6, ISLR, ISLR2, ISM1, ITGA11, ITGA5, ITGA8, ITGBL1, JCHAIN, KANK4, KCNE4, KCNQ5, KIF19, KIF26A, KIF26B, KIRREL2, KRTAP2-3, LBP, LCN2, LDLRAD1, LHFPL6, LHX1, LIX1, LMO3, LMOD1, LMX1B, LOX, LOXL2, LRRC15, LRRC17, LRRC26, LRRC46, LRRC4C, LRRN1, LRRN4, LUM, LY6D, MAGEC1, MAGEL2, MASP1, MB, MCHR1, MCIDAS, MDFI, MEDAG, MEOX2, MFAP2, MFAP4, MFAP5, MME, MMP1, MMP11, MMP12, MMP13, MMP14, MMP17, MMP19, MMP2, MN1, MORN5, MOXD1, MS4A8, MSC, MSRB3, MSX2, MUCL1, MXRA8, MYL3, NBL1, NDNF, NEGR1, NELL1, NEXN, NGFR, NID2, NKAIN4, NKD2, NKX2-5, NKX6-1, NOG, NOX4, NPHS1, NPY, NPY1R, NR5A1, NT5E, NTM, NTRK3, NUAK1, NUDT10, NXNL2, OGN, OLFML1, OLFML2B, OMD, OVGP1, P3H3, P4HA3, PCBP3, PCDHB11, PCDHGA12, PCOLCE, PDE10A, PDGFRA, PDGFRB, PDLIM3, PDPN, PENK, PI15, PIGR, PIP, PKHD1L1, PKIA, PLA2G2A, PLA2G2D, PLAAT2, PLAC9, PLAU, PLEKHS1, PLIN1, PLN, PLVAP, PLXNA4, PMEPA1, PMP22, PNLDC1, PODN, POSTN, PPP1R1B, PPP1R42, PRG4, PRR9, PRRX1, PRSS33, PSCA, PTGER3, PTGIS, PTPRN, PVALB, RCN3, RERGL, RFLNA, RGS4, RHOBTB3, RIBC1, RIIAD1, RIMBP2, RNF183, ROPN1L, RSPH1, RSPH4A, RSPO3, RUNX1T1, SALL1, SALL4, SCG2, SCGB1D1, SCGB1D2, SCGB1D4, SCGB2A1, SCGB2A2, SCGB3A1, SCT, SDK1, SERPINA6, SERPINB2, SERPINB3, SERPINB4, SERPINB7, SERPINE1, SERPINF1, SERPINI2, SEZ6L, SFRP1, SFRP2, SFRP4, SFRP5, SH3RF3, SHISA2, SHOX2, SIX2, SLC13A2, SLC14A2, SLC51B, SLC5A1, SLC7A10, SLIT3, SLITRK2, SNAI2, SNCG, SNTN, SORCS2, SOX11, SPARC, SPDEF, SPHK1, SPINK1, SPMIP6, SPOCK1, SPRR1B, SPSB4, SRPX, SSC5D, SST, ST6GAL2, ST8SIA2, STAR, SUGCT, SULF1, TAFA5, TAGLN, TBX18, TCEAL2, TCEAL7, TCL1A, TDO2, TEKT1, TEKT2, TEKT4, TFF1, TFF2, TGFB3, THBS1, THBS2, TIMP3, TMEM119, TMEM151A, TMEM158, TNC, TNFAIP6, TNFRSF17, TNFSF12-TNFSF13, TNFSF4, TP53AIP1, TPSAB1, TPSB2, TPSD1, TRARG1, TSHZ3, TSPAN11, TSPAN18, TSPAN8, TWIST1, TWIST2, VCAM1, VCAN, VSTM2L, VWA3A, VWA3B, WDR38, WNK4, XPNPEP2, ZCCHC24, ZEB1, ZFP42, ZMYND10, ZNF469, ZNF521
Column: oncotarget-07-25930-s005.xls-SigmRNAs_IC5_alpha3-Unnamed_0
Caption: ICA returned five ICs (**Table S4**)

Genes (84): ALPL, ANK3, ANKMY1, ARMC3, BST1, C20orf203, CD2, CD5, CD59, CD80, CFAP221, CFAP61, CFAP65, CHRDL1, CISD2, CLEC4E, COLEC11, CPED1, CRBN, CSGALNACT1, CSPP1, CXCL10, CXCL9, CXCR6, DCDC1, DIS3L2, DNAH11, DNAH2, DNAH6, DNAI2, DNMBP, DRC11, DUSP15, ENO4, EOMES, FCRL3, FCRL6, FOXN4, GBP5, GRAP2, HLA-B, HYDIN, IGDCC4, IL16, ING5, IQCE, ITM2C, KCTD10, KLRK1, KYNU, LAG3, LAT, LIMS1, LRGUK, LRRIQ1, LRWD1, LTA, MDM2, ME2, OSMR, OTULINL, P2RY10, PDE4DIP, PLEKHG1, PRF1, SELL, SETD4, SIGLEC8, SLIT1, SLIT3, SLITRK4, SMPDL3A, STAP1, TCTN2, TESPA1, TFEC, TMEM67, TNFSF13B, TPM3, UBA6, WDR93, ZBBX, ZNF334, ZNF683
Column: oncotarget-07-25930-s003.xls-506-mRNA_HUGO_symbol
Caption: length reconstructed transcripts. For the 293 tumor samples with both mRNA-seq and miRNA-seq data (**Table S2**)

Genes (1032): ABCA1, ABCC12, ABCC6, ABCG8, ABL2, ABR, ACAD11, ACOX2, ACR, ACTN1, ACVR2B, ACVRL1, ADAM11, ADAM12, ADAM19, ADAM22, ADAMTS10, ADAMTS12, ADAMTS19, ADAMTS2, ADAMTS4, ADAMTS5, ADAMTSL1, ADCY5, ADD3, ADGB, ADGRE1, ADGRE2, ADGRF5, ADGRL4, ADH1B, ADIPOQ, ADTRP, AEBP1, AICDA, AK5, AKAP14, AKAP19, ALB, ALDH1L2, ALDH5A1, ALOX5, ALPK2, AMY1A, ANGPT1, ANGPTL5, ANK2, ANK3, ANKEF1, ANKRD22, ANKRD30BL, ANKRD35, ANKRD42, ANKRD45, ANKRD50, ANKRD55, ANKUB1, ANO1, ANO4, ANO7, ANOS1, ANTXR1, AOAH, AP1S2, APBB1IP, APBB2, APCDD1, APCDD1L, APOBEC4, APOLD1, APP, AQP1, AR, ARHGAP15, ARHGAP32, ARHGAP6, ARHGEF1, ARHGEF38, ARHGEF6, ARMC2, ARMC3, ARNT, ARRDC5, ARSB, ARSI, ARSJ, ARX, ASPA, ASPN, ASTN1, ATAD2, ATP10D, ATP2B3, ATP2C2, ATRNL1, ATXN7L1, BACE1, BBOF1, BCHE, BCL2, BCL7A, BICC1, BLTP3B, BMP2K, BMP4, BMP5, BMP8A, BPHL, BTBD3, C11orf65, C11orf87, C16orf46, C1QL2, C1QTNF2, C1QTNF3, C1QTNF7, C22orf31, C2orf15, C6, C8orf34, CA12, CA2, CAB39L, CACNA2D1, CADPS, CALCRL, CALD1, CALHM5, CAMK1D, CAMK2A, CAMK4, CAPN2, CAPN9, CAPS2, CAPSL, CAPZB, CASQ2, CASR, CC2D2A, CCDC102B, CCDC121, CCDC13, CCDC146, CCDC17, CCDC170, CCDC181, CCDC39, CCDC80, CCDC88A, CCL26, CCL7, CCN4, CCR2, CCR4, CCR5, CCR8, CCRL2, CD163, CD180, CD2, CD200, CD226, CD244, CD27, CD28, CD300E, CD300LB, CD36, CD3G, CD40LG, CD46, CD53, CD80, CD84, CD8B, CD93, CDH13, CDHR1, CDHR3, CDK14, CENPC, CENPE, CEP126, CEP19, CEP41, CERCAM, CFAP100, CFAP157, CFAP20DC, CFAP221, CFAP263, CFAP43, CFAP47, CFAP53, CFAP68, CFAP69, CFAP70, CFAP90, CFAP91, CHD4, CHEK1, CHGB, CHODL, CHST15, CHST5, CIMIP6, CISD2, CLDN12, CLEC2A, CLEC2B, CLEC2D, CLEC4M, CLIC5, CLIC6, CLMP, CMKLR2, CNGA4, CNKSR3, CNN3, CNNM1, CNTNAP2, COBL, COG7, COL11A1, COL12A1, COL14A1, COL24A1, COL2A1, COL3A1, COL4A1, COL5A2, COL6A3, COL6A6, COL8A2, CORIN, CORO1C, CPED1, CREM, CRISPLD2, CRTAM, CSGALNACT1, CSGALNACT2, CSPP1, CSRNP3, CTHRC1, CTPS2, CTSC, CTSS, CXCL12, CXCL14, CXCR6, CYP1B1, CYTIP, DAB1, DAZL, DCDC1, DCHS2, DCLK1, DCN, DCUN1D3, DDAH1, DDR2, DENND1A, DERL3, DEUP1, DGKI, DGKZ, DIAPH3, DIO2, DKK1, DKK2, DKK3, DLEC1, DLK1, DMD, DMRTC1, DNAAF1, DNAH10, DNAH11, DNAH14, DNAH3, DNAH5, DNAH6, DNAH7, DNAH9, DNAI3, DNAI4, DNAL1, DNMBP, DOCK10, DOCK11, DOCK2, DRC7, DRC9, DSE, DTX1, DUSP16, DYDC2, DYNC2LI1, DYSF, DZIP3, E2F2, EBF1, EBNA1BP2, ECE1, ECE2, EDN3, EDNRB, EFCAB10, EIF5A2, ELAPOR1, ELL2, EMILIN3, EML6, EMX2, EN1, ENC1, ENKUR, ENO4, ENPEP, ENPP6, ENTPD1, EOGT, EOMES, EPB41L3, EPHA3, EPHA5, EPHB2, EPPIN-WFDC6, EPSTI1, ERICH3, ERMN, ESR2, ETS1, EVC, EVI2A, EVI2B, EXOC3L2, F2R, F5, FAM124B, FAM161B, FAM163A, FAM167B, FAM169A, FAM180A, FAM9C, FAS, FAT1, FBLN7, FBN1, FBXO32, FBXO36, FBXO5, FCRL2, FCRL3, FCRLA, FER, FERMT1, FEZF2, FGF1, FGF5, FGF7, FGF9, FGFBP2, FGG, FHAD1, FHL1, FHL2, FHOD3, FKBP15, FLT1, FLT3, FLVCR2, FMO1, FNIP2, FOLR1, FOSL2, FOXO1, FOXP2, FPR1, FRMPD2, FSHR, FTL, FXYD3, FYB1, FYN, GABRB2, GABRG1, GALNT12, GALNT15, GALNT16, GASK1A, GASK1B, GATA3, GATM, GBA3, GBP1, GCNT2, GDF6, GDI2, GDNF, GEM, GFRA1, GIMAP4, GIMAP6, GIT2, GJA1, GJB7, GLIPR1, GLRX, GLT8D2, GMFG, GOLM1, GPM6A, GPNMB, GPR18, GPR183, GPR65, GPR83, GPR88, GPRIN3, GRAP2, GREB1, GREM1, GRID1, GRK5, GRM7, GRP, GSN, GSTA3, GTSE1, GUCY1A2, GYPE, GZMA, HACD1, HAPLN1, HAS1, HAS2, HDAC9, HEG1, HERC3, HHATL, HIPK1, HIVEP3, HLF, HLX, HMGB2, HMGCLL1, HNRNPF, HOMER2, HOXA10, HOXA2, HOXA3, HPCAL4, HPSE, HRH2, HS3ST3A1, HS3ST3B1, HS6ST2, HSD11B1, HTR7, HYDIN, ICA1L, ICAM4, IFI30, IFNAR2, IFT22, IFT54, IFT81, IFT88, IGFBP1, IGSF6, IKBIP, IL10, IL15, IL16, IL17RD, IL21R, IL22RA2, IL2RA, IL2RG, IL32, IL5RA, IL7R, INHBA, INPP4B, IQCE, IQCK, IQUB, IRAG1, IRAK3, ISL1, ISM1, ITGA1, ITGA4, ITGA6, ITGA7, ITGAL, ITGAM, ITGB1, ITGB5, ITGB6, ITK, JAM2, JOSD1, KATNIP, KAZN, KCNA1, KCNA4, KCNN2, KCNQ5, KIAA1217, KIF20A, KIF26B, KIF27, KIF5C, KLF17, KLF9, KLHL13, KLHL41, KMO, KNDC1, LACRT, LAMA1, LAMA4, LANCL3, LAT2, LCA5L, LEPR, LGALS12, LGR5, LHCGR, LHFPL1, LHX1, LIMS1, LIN54, LIN7A, LMNTD1, LONRF2, LOX, LOXL1, LPAR1, LPAR3, LRFN2, LRP12, LRRC15, LRRC27, LRRC34, LRRC4C, LRRC55, LRRC8C, LRRFIP1, LRRIQ1, LRRTM3, LRWD1, LSAMP, LTBP4, LUM, LUZP1, LXN, LYL1, LYZ, LZTFL1, MAK, MALT1, MAN1A1, MAN2A1, MAP3K19, MAP3K3, MAP6, MAP7D3, MAPK8IP1, MAPKAP1, MARK3, MASP1, MATCAP2, MATN3, MBNL1, MCF2, MCIDAS, MCM10, MCTP1, MCUB, MDGA1, MDGA2, MDM2, MEGF10, MEI1, MEOX2, MGAT4A, MICAL2, MILR1, MIMS2, MITF, MLC1, MMP19, MRO, MS4A2, MS4A4A, MSI2, MSR1, MSRB3, MSX2, MT1H, MT1M, MT2A, MTCL3, MTERF4, MTTP, MTUS1, MTUS2, MUC12, MYCBPAP, MYO1B, MYO1F, MYO5A, MYOCD, MYOZ2, MYOZ3, NALCN, NALF1, NALF2, NCAM2, NCF1, NCF2, NCKAP5, NDP, NECAP2, NEDD4, NEIL1, NEK10, NEK11, NEK4, NETO1, NEXN, NFAM1, NFIA, NFKB1, NFKBIE, NIBAN1, NLRP1, NLRP3, NOCT, NOS1, NOVA2, NOXRED1, NPL, NPNT, NR2F2, NR3C1, NRP1, NRTN, NSG1, NT5E, NTM, NWD1, NXPH2, ODAPH, OIT3, OLFML2B, OLIG2, OMD, OSBPL6, OSGIN2, OSM, OSTM1, OTOR, P2RX7, P2RY10, P2RY14, PABPC5, PAIP2B, PALLD, PAPPA, PAQR5, PARP15, PCDH17, PCDH7, PCDH9, PCDHGA12, PCDHGC5, PCNX4, PCOLCE, PCSK5, PDCD1LG2, PDE1A, PDE3B, PDE4B, PDE4D, PDE4DIP, PDGFB, PDGFD, PDGFRB, PDLIM5, PDSS1, PEG3, PGBD5, PGM5, PGR, PHLDB1, PHTF2, PI15, PIEZO2, PIK3AP1, PIK3CG, PIP, PIP4K2A, PITX2, PKD2, PKHD1L1, PKP2, PLD5, PLEKHG1, PLOD2, PLPPR4, PLS3, PLVAP, PLXDC1, PLXNC1, PMP22, PODN, POFUT4, POU2AF3, PPIL6, PPM1F, PPP1R42, PRDM1, PRDM2, PRKACB, PRKAR2B, PRKCB, PRKD1, PRMT2, PROM1, PROX1, PRR9, PRRG1, PSTPIP1, PTCH1, PTGDR, PTGER3, PTGFR, PTPN22, PTPN4, PTPRB, PTPRC, PTPRD, PTPRR, PWWP3B, PXK, QKI, RAB31, RAB9B, RAC2, RAI14, RARRES1, RARRES2, RASGRP3, RASSF6, RAVER2, RBM24, RBP7, RCHY1, RCSD1, RECQL, REPIN1, RFLNA, RFTN2, RGN, RGS1, RGS17, RGS22, RGS4, RGS7, RGS7BP, RHOH, RIC1, RIC8B, RIMKLB, RIMS1, RNASE2, RNASET2, RNF128, ROBO1, ROR2, RORB, RPGR, RPLP0, RSPH4A, RSPO3, RSU1, RTL9, RUNX1, RUNX1T1, RUNX2, RUNX3, RUSC2, SACM1L, SAMD5, SAMSN1, SAXO2, SCARF1, SCML4, SCN7A, SCUBE1, SCUBE3, SDK2, SDS, SEC14L5, SELE, SELL, SEMA6D, SERPINA4, SETD7, SFRP2, SGIP1, SGSM1, SGTB, SH2D1A, SH3GL1, SH3GLB1, SH3KBP1, SH3PXD2A, SH3RF2, SHF, SIAH1, SIAH3, SIGLEC10, SIGLEC5, SIGLEC9, SIPA1, SIRPA, SIRPB2, SIRPG, SLAMF1, SLAMF7, SLAMF8, SLC11A1, SLC15A2, SLC16A7, SLC22A3, SLC28A2, SLC2A3, SLC2A5, SLC39A14, SLC39A8, SLC4A8, SLC51B, SLC5A3, SLIT1, SLITRK4, SMAD1, SMCO2, SMIM5, SMPD3, SMPDL3A, SMYD3, SNAI2, SNRPB2, SNX20, SNX7, SOBP, SOD2, SORBS2, SORL1, SOX13, SP140, SPACA9, SPAG17, SPAG6, SPATA13, SPATA17, SPATA6, SPDYE3, SPECC1, SPEF2, SPHK1, SPHKAP, SPI1, SPN, SPOCK1, SRC, SRGAP2, SRGAP3, ST6GAL2, ST8SIA1, STAR, STARD4, STEAP4, STXBP5, SUCNR1, SUN2, SUPT3H, SV2B, SVIL, SYCE1, SYNE1, SYNE3, SYNPO2, SYT14, TAGAP, TASL, TASP1, TBC1D1, TBC1D23, TBX15, TBX18, TBX3, TC2N, TCEAL1, TCF19, TCF4, TCP10L, TDO2, TESPA1, TEX9, TFEB, TFEC, TFF3, TFPI, TFRC, TG, THBS1, THBS4, THUMPD1, TIE1, TIFAB, TIGD4, TIGIT, TJP2, TLR7, TLR8, TMEM156, TMEM200A, TMEM212, TMEM213, TMEM67, TMEM9, TMX3, TNFRSF13B, TNFRSF19, TNFRSF9, TNFSF11, TNFSF13B, TNFSF18, TNFSF4, TNIP3, TNNC2, TNXB, TOGARAM1, TOX3, TPK1, TPM1, TPM3, TRAF3IP3, TRAT1, TRH, TRHDE, TRIM22, TRPA1, TRPC6, TSGA10, TSHZ1, TSHZ3, TSNAXIP1, TTC12, TTLL10, TTLL2, TTLL9, TUB, TWIST1, UACA, UBAP1, UBASH3A, UBE2QL1, UBXN10, ULK4, UMODL1, UNC5B, UNC5C, UNC80, UNC93A, USP2, USP53, VANGL2, VAT1L, VCAM1, VCAN, VEGFC, VGLL3, VGLL4, VIT, VLDLR, VPS54, VSTM4, VWA3B, VWA7, WARS1, WDFY4, WFIKKN2, WIPF3, WNT2B, WNT5A, XG, XIRP1, XPNPEP2, YAP1, ZBED8L, ZDHHC11, ZEB2, ZFAND4, ZFHX4, ZKSCAN2, ZNF253, ZNF273, ZNF275, ZNF384, ZNF385B, ZNF391, ZNF423, ZNF433, ZNF438, ZNF440, ZNF469, ZNF506, ZNF516, ZNF655, ZNF708, ZNF804A, ZPLD1, ZSWIM5
Column: oncotarget-07-25930-s003.xls-507-mRNA_HUGO_symbol
Caption: length reconstructed transcripts. For the 293 tumor samples with both mRNA-seq and miRNA-seq data (**Table S2**)

Genes (2071): A2M, AAMP, ABCA1, ABCA8, ABCC11, ABCC12, ABCC6, ABCG2, ABCG5, ABCG8, ABL2, ACAD11, ACAN, ACP6, ACSM3, ACTN1, ACVR1, ACVR2B, ADA2, ADAD1, ADAM12, ADAM19, ADAM23, ADAMTS10, ADAMTS12, ADAMTS14, ADAMTS19, ADAMTS4, ADAMTSL1, ADARB1, ADARB2, ADCY2, ADCY5, ADCY8, ADCYAP1R1, ADD3, ADGB, ADGRB3, ADGRE1, ADGRE2, ADH4, ADHFE1, ADIPOQ, ADRA1A, ADTRP, AEBP1, AFTPH, AGBL4, AGT, AIM2, AK5, AK7, AK8, AK9, AKAP14, AKAP19, AKAP3, AKAP5, AKIP1, ALDH1A1, ALDH1A3, ALDH1B1, ALDH1L1, ALDH1L2, ALDH5A1, ALDH9A1, ALLC, ALOX15, ALPK2, ALPL, ALPP, AMHR2, AMIGO1, AMY1A, ANGPT1, ANGPTL1, ANGPTL5, ANK2, ANK3, ANKMY1, ANKRD16, ANKRD30BL, ANKRD34C, ANKRD42, ANKRD50, ANKRD55, ANKS1B, ANKUB1, ANKZF1, ANO10, ANO4, ANTXR1, ANTXR2, AOAH, AOC3, AOPEP, AP1G2, AP1S2, AP1S3, AP2S1, APBB2, APCDD1, APCDD1L, APH1B, APOL6, APOLD1, AQP10, AQP11, AQP6, AQP9, AR, ARHGAP1, ARHGAP11A, ARHGAP18, ARHGAP21, ARHGAP22, ARHGAP24, ARHGAP25, ARHGAP28, ARHGAP30, ARHGAP31, ARHGAP32, ARHGAP33, ARHGAP45, ARHGDIB, ARHGEF1, ARHGEF15, ARHGEF38, ARHGEF6, ARHGEF7, ARIH1, ARK2N, ARL1, ARL11, ARL4A, ARMC10, ARMC2, ARMC3, ARMCX4, ARNT, ARNT2, ARRDC4, ARRDC5, ARSB, ARSJ, ART4, ASB18, ASB5, ASB7, ASCC2, ASPA, ASPHD2, ASPN, ASTN1, ASTN2, ATAD2, ATE1, ATG14, ATOH8, ATOSB, ATP10D, ATP1A1, ATP1A2, ATP1B2, ATP2A3, ATP2C1, ATP2C2, ATP5MJ, ATP6V1B2, ATRNL1, ATXN3, ATXN7L1, AXDND1, AXL, AZGP1, B3GALT5, B3GNT5, B4GALNT3, BARX1, BATF3, BBC3, BBOF1, BBOX1, BBS1, BBS5, BCAM, BCAP29, BCAS4, BCHE, BCKDHB, BCL2, BCL2L14, BCL7A, BCR, BDKRB1, BEST1, BEST2, BICC1, BIN2, BKGD, BLTP3B, BMP15, BMP2, BMP2K, BMP5, BMP6, BMP8A, BPIFB1, BPIFB2, BRD2, BRD7, BST1, BTBD3, BTG4, BTK, C11orf87, C12orf76, C16orf54, C19orf12, C1QTNF3, C1QTNF7, C1S, C1orf115, C1orf141, C1orf87, C20orf203, C20orf96, C22orf23, C2CD4C, C4BPA, C4orf46, C6, C6orf118, C7orf57, CA12, CA5A, CA5B, CAB39L, CACHD1, CACNA1F, CACNA1H, CACNA2D1, CACNB1, CALCRL, CALD1, CALHM5, CAMK1G, CAMK2B, CAMK2D, CAMK4, CAPN11, CAPN9, CAPZB, CARD6, CARMIL3, CARTPT, CASK, CASR, CATIP, CATSPERD, CAVIN2, CBX8, CCDC102B, CCDC121, CCDC13, CCDC148, CCDC170, CCDC180, CCDC181, CCDC191, CCDC33, CCDC73, CCDC80, CCDC88A, CCL22, CCN2, CCN4, CCND3, CCR4, CCR5, CCR7, CCR8, CCRL2, CD160, CD163, CD1C, CD1E, CD2, CD200, CD22, CD226, CD274, CD28, CD300A, CD300E, CD300LB, CD300LF, CD3G, CD4, CD48, CD59, CD68, CD70, CD72, CD79B, CD80, CD84, CD93, CD96, CDC20B, CDCA5, CDH15, CDHR1, CDHR3, CDHR4, CDK14, CDKN2A, CDKN3, CDR2, CDR2L, CDS2, CEBPE, CEL, CENPC, CENPE, CENPO, CENPP, CEP41, CEP43, CERCAM, CERS6, CERT1, CES4A, CETP, CFAP210, CFAP251, CFAP263, CFAP276, CFAP43, CFAP46, CFAP47, CFAP57, CFAP69, CFAP74, CFAP91, CFAP92, CFC1B, CFD, CFL2, CGGBP1, CHD4, CHDH, CHEK1, CHGB, CHL1, CHRNB2, CHST15, CHSY3, CILP2, CIMIP5, CIMIP6, CISD2, CLDN12, CLDN14, CLEC1B, CLEC2A, CLEC2D, CLEC4C, CLEC5A, CLEC7A, CLHC1, CLIC2, CLIC4, CLIC5, CLMP, CLPX, CLSTN1, CLXN, CMKLR2, CMTM3, CNGA4, CNN2, CNNM1, CNPY1, CNTN1, CNTNAP2, CNTROB, COA5, COBL, COG2, COG7, COL10A1, COL11A1, COL12A1, COL14A1, COL16A1, COL1A2, COL24A1, COL28A1, COL2A1, COL3A1, COL4A1, COL4A2, COL5A1, COL5A2, COL5A3, COL6A3, COL6A5, COL6A6, COL8A1, COL8A2, COLEC12, COLQ, COQ8A, CORIN, CORO1C, CORO7, CPA4, CPD, CPE, CPEB1, CPED1, CPN2, CRACD, CRAT, CREM, CRISPLD2, CRMP1, CRNKL1, CROT, CRTAC1, CSDE1, CSF2RA, CSF2RB, CSGALNACT1, CSGALNACT2, CSKMT, CSMD2, CSPP1, CSRNP3, CTHRC1, CTNND1, CTNND2, CTSA, CTSC, CTSE, CTSS, CUL3, CUL5, CXCL10, CXCL11, CXCL12, CXCL9, CYB5D1, CYB5R3, CYB5R4, CYBB, CYP1B1, CYP20A1, CYP26B1, CYP27B1, CYP2A7, CYP7B1, CYSLTR1, CYTH3, CYTIP, CYTL1, DAB2, DACT1, DACT2, DACT3, DAO, DAW1, DCAF12L1, DCAF8, DCDC1, DCHS2, DCLK1, DCLK3, DCN, DCP1B, DCT, DDR2, DENND3, DENND4B, DENND5A, DENND5B, DENND6B, DEPDC1, DEPTOR, DGKH, DGKI, DGKZ, DHDDS, DHRS4, DHX9, DIAPH3, DIO2, DIP2C, DIPK1A, DIPK2B, DIRAS1, DIS3L2, DIXDC1, DKC1, DKK1, DKK2, DLC1, DLEC1, DMD, DMKN, DNAAF1, DNAAF10, DNAAF2, DNAAF3, DNAAF6, DNAH10, DNAH11, DNAH12, DNAH14, DNAH2, DNAH3, DNAH5, DNAH6, DNAH7, DNAH9, DNAI1, DNAI2, DNAI3, DNAI7, DNAJA2, DNAJA4, DNAJB4, DNAJC1, DNAJC5B, DNAL1, DNALI1, DNMBP, DOC2A, DOCK10, DOCK11, DOCK2, DOCK4, DOCK8, DPEP2, DPP10, DPP9, DPYD, DRAM1, DRC1, DRC10, DRC2, DRC4, DRC8, DRC9, DRP2, DSCAML1, DSE, DSG4, DST, DTD2, DTNB, DUSP19, DUSP2, DYDC1, DYDC2, DYNLL2, DZIP3, E2F2, EBF1, EBI3, ECE2, ECM1, ECM2, EDNRA, EDNRB, EEF1A1, EEF1G, EFCAB6, EFCAB7, EFHB, EFHC1, EGR2, EHBP1L1, EHD2, EHD4, EIF2S3, EIF4E1B, EIF5A2, ELAPOR1, ELK1, ELL2, ELN, ELOVL2, ELP3, EMCN, EML6, ENAH, ENO4, ENPEP, ENPP1, ENPP6, ENTHD1, ENTPD1, ENTPD7, EOGT, EOMES, EPAS1, EPB41L3, EPB42, EPC2, EPCIP, EPHA3, EPHA4, EPHA5, EPHB2, EPPIN, EPSTI1, ERG, ERICH3, ERLIN2, ERMN, ESAM, ESR2, ETS1, EVC, EVI2A, EVI2B, EXO1, EXOC3L2, F13A1, F2, F2RL2, F2RL3, F5, FAM110C, FAM124B, FAM133A, FAM149A, FAM167B, FAM169A, FAM181A, FAM185A, FAM20A, FAM216B, FAM219B, FAM221B, FAM234B, FAM81A, FAM90A1, FANCD2, FAP, FAS, FASLG, FASTKD2, FAT1, FBLN2, FBLN7, FBN1, FBXO15, FBXO32, FBXO36, FBXO5, FCAR, FCGR2A, FCGR2B, FCGR2C, FCHSD1, FCN2, FCRL1, FCRL2, FCRL3, FCRL5, FCRL6, FDPS, FER, FERMT1, FEZ1, FEZ2, FFAR3, FGF16, FGF5, FGF7, FGF9, FGFBP2, FGFBP3, FGFR4, FHL1, FHL2, FHOD3, FILIP1, FKBP11, FKBP14, FKBP4, FLI1, FLNA, FLRT1, FLT1, FLT3, FMN1, FMNL1, FMO1, FN1, FNDC3B, FNIP2, FOLR2, FOSL2, FOXL2NB, FOXN3, FOXO1, FOXO4, FOXP2, FOXP3, FPGS, FPR3, FRMD6, FSBP, FSTL4, FYB1, FYB2, GAA, GAB3, GABRB2, GABRD, GAL, GAL3ST1, GALNT10, GALNT15, GALNT16, GALNT3, GALNT8, GALNT9, GALNTL6, GAS7, GASK1A, GATA3, GATM, GBP2, GBP6, GCNT2, GDF6, GDNF, GEMIN8, GFI1, GFOD1, GFOD2, GFPT2, GGA1, GGT5, GIMAP1, GIMAP6, GIPC3, GIT2, GJA1, GJB4, GJB7, GJC1, GLIPR1, GLIS3, GLS, GLT8D1, GMFG, GMNC, GMPR2, GNA13, GNB4, GNG4, GNGT2, GOLIM4, GOLM1, GPC6, GPD1L, GPLD1, GPNMB, GPR156, GPR176, GPR18, GPR183, GPR20, GPR3, GPR35, GPR4, GPR65, GPR68, GPR83, GPRASP1, GPRIN3, GPSM3, GPX6, GPX8, GRAMD1B, GRAMD1C, GRAP, GRAP2, GRB2, GREB1, GREM1, GRIA1, GRID1, GRIK4, GRIN3A, GRIP1, GRIP2, GRK5, GRM6, GRM7, GSC, GSDMA, GSG1, GSTA1, GSTA3, GSTM3, GTF2IRD2, GTF2IRD2B, GTPBP1, GTSE1, GUCA1A, GUCD1, GUCY1A1, GUCY1A2, GUCY1B1, GZMK, HACD3, HAND1, HAPLN1, HAS1, HAS2, HAVCR2, HCLS1, HDAC11, HECW2, HEG1, HEPH, HERC3, HES2, HGD, HGF, HHEX, HHIP, HIC1, HIPK1, HIVEP3, HLA-DPB1, HLA-F, HLF, HLX, HNF1B, HNRNPF, HNRNPU, HOATZ, HOMER2, HOMEZ, HOOK1, HOPX, HOXA1, HOXA10, HOXA2, HPS5, HPSE, HPSE2, HRH2, HRK, HS3ST3A1, HS3ST3B1, HS3ST4, HS6ST2, HSD17B8, HSPB7, HSPG2, HTR1E, HTR2A, HTRA3, HTRA4, HYDIN, ICA1L, ICAM1, ICE2, IFFO1, IFNAR2, IFT46, IFT54, IFT56, IFT57, IFT88, IGF1, IGF1R, IGFL2, IGSF22, IHH, IKBIP, IKZF3, IL10RA, IL11, IL12B, IL12RB1, IL15, IL17B, IL17RD, IL18BP, IL21R, IL24, IL27, IL2RB, IL2RG, IL33R, IL4R, IL5RA, IL7R, ILDR1, ILK, IMPG2, INHA, INHBB, INKA2, INO80B, INPP4B, INSIG1, INSYN2A, INSYN2B, IPO4, IPO5, IQCE, IQCK, IQGAP3, IQUB, IRAG1, IRAK1BP1, IRAK3, IRF4, IRF6, ISL1, ISM1, ITGA1, ITGA11, ITGA4, ITGA5, ITGAL, ITGAV, ITGAX, ITGB6, ITIH3, JADE3, JAM2, JAML, JCHAIN, JMJD7-PLA2G4B, JOSD1, JSRP1, KANK4, KANSL1L, KBTBD3, KBTBD8, KCNA1, KCNAB1, KCNAB2, KCNC1, KCNC4, KCNE1, KCNE4, KCNG1, KCNH6, KCNH8, KCNK2, KCNK3, KCNN1, KCNN3, KCNQ1, KCNQ4, KCNQ5, KCNS2, KCTD10, KDELR3, KDM5A, KERA, KIAA0930, KIAA1143, KIAA1191, KIAA1217, KIAA1549, KIAA1755, KIF13A, KIF16B, KIF19, KIF26B, KIF27, KIF3A, KIF5C, KIF6, KIRREL3, KITLG, KLF15, KLF17, KLF6, KLF7, KLF9, KLHL13, KLHL15, KLHL4, KLHL41, KLRC4, KLRD1, KMO, KNDC1, KRIT1, KRT31, KRT33A, KY, L1TD1, LACC1, LAIR1, LAMA1, LAMA4, LAMB1, LAMC3, LAMP5, LANCL2, LANCL3, LAT2, LAX1, LCN6, LCNL1, LCP1, LCTL, LDHAL6A, LDHD, LDLR, LDLRAD4, LEP, LEPR, LGI3, LHFPL2, LHFPL6, LIAT1, LILRA1, LILRA4, LILRB2, LILRB3, LIMK2, LIMS1, LIN54, LINGO1, LINGO3, LIPN, LIPT2, LMNTD1, LNP1, LONP2, LONRF2, LOX, LPAR1, LPAR3, LPL, LPXN, LRFN5, LRGUK, LRIG1, LRIT2, LRP1, LRP12, LRR1, LRRC15, LRRC25, LRRC27, LRRC32, LRRC34, LRRC38, LRRC3B, LRRC43, LRRC49, LRRC7, LRRC71, LRRC8A, LRRIQ1, LRRN4, LRRTM3, LRTOMT, LRWD1, LSAMP, LTBP1, LTBP2, LTBP4, LUZP1, LUZP2, LY9, LYRM2, LYRM4, LYRM7, LYZ, MAFF, MAFG, MAG, MAK, MALT1, MAN1A1, MAN2A1, MANSC1, MAOA, MAP2, MAP3K19, MAP3K3, MAP3K6, MAP4K4, MAP7D3, MAPK11, MAPK8IP1, MARCO, MARVELD2, MASP1, MASTL, MATCAP2, MATK, MATN3, MATN4, MB, MBOAT1, MC2R, MCF2L2, MCHR1, MCIDAS, MCM10, MCMDC2, MCTP1, MCUB, MDFIC, MDGA1, MDGA2, MDM2, ME2, MECP2, MEFV, MEGF10, MEOX2, MFAP4, MFSD1, MGAT5B, MICAL1, MICOS10, MICU1, MILR1, MIPEP, MITF, MLC1, MLKL, MLLT11, MLPH, MLX, MMACHC, MMD2, MMEL1, MMP1, MMP11, MMP12, MMP13, MMP28, MMP8, MN1, MOAP1, MOK, MORN1, MORN5, MOXD1, MPL, MPPED1, MPV17L, MRAS, MRC1, MRC2, MRM1, MRO, MROH2B, MRPL45, MRTFA, MS4A1, MS4A2, MS4A4A, MS4A6A, MS4A7, MS4A8, MSI2, MSN, MSR1, MTCL1, MTCL3, MTTP, MTUS2, MUC4, MUC5B, MUC6, MXRA5, MXRA8, MYCBPAP, MYCT1, MYH1, MYH2, MYH7, MYH8, MYH9, MYLK, MYLK2, MYLK3, MYLK4, MYMK, MYO18A, MYO1B, MYO1C, MYO1G, MYO3B, MYO5A, MYOCD, MYOZ3, NADK, NALCN, NALF1, NANOG, NAT1, NAV1, NBL1, NCALD, NCF2, NCKAP1L, NCOR2, NCR1, NDNF, NDST4, NECAP2, NECTIN2, NEDD4, NEDD4L, NEFH, NEIL3, NEK1, NEK10, NEK4, NEK5, NEO1, NET1, NETO1, NFAM1, NFIA, NFKB1, NFKBIZ, NHLRC4, NHSL1, NIBAN1, NID2, NIN, NKAPD1, NKD2, NKX2-3, NLGN3, NLRC4, NLRP1, NLRP12, NLRP14, NLRP3, NME7, NME9, NNMT, NOCT, NOS1, NOVA2, NOX4, NPAS3, NPFFR1, NPHP1, NR0B2, NR1I2, NR2C1, NR2F2, NR3C1, NR5A1, NR5A2, NRAP, NRIP1, NRP1, NRSN1, NRXN2, NSUN7, NT5C2, NTRK1, NUAK1, NUDT12, NUDT4, NUP133, NUP62CL, NWD1, OASL, OBSL1, ODAPH, OLFM4, OLFML2A, OLFML2B, OLFML3, OMD, OPCML, OPN4, ORC3, OSCAR, OSGEPL1, OSGIN2, OSMR, OSTM1, OTOF, OTUD7A, OTULINL, OVGP1, OVOL2, P2RX1, P2RX7, P2RY14, P2RY8, P3H1, P3H2, P4HA2, P4HA3, PABPC5, PABPN1, PAIP2B, PALLD, PALM2AKAP2, PAMR1, PANK1, PAPPA, PAQR5, PAQR8, PARP15, PASK, PATJ, PBX3, PC, PCARE, PCDH7, PCDH9, PCDHGA12, PCDHGC3, PCED1A, PCP4L1, PCSK2, PCSK4, PCSK5, PCYT2, PDCD1LG2, PDCD4, PDE10A, PDE1B, PDE1C, PDE3B, PDE4B, PDE4D, PDE4DIP, PDGFD, PDLIM3, PDLIM5, PDLIM7, PEAK3, PECAM1, PEF1, PEX11A, PEX5, PGAP4, PGCKA1, PGF, PGR, PHETA2, PHF21B, PHKB, PHLDA1, PHLDB1, PHLDB2, PHOSPHO2, PHTF2, PID1, PIEZO2, PIH1D2, PIK3C2G, PIK3CD, PIK3CG, PIK3R1, PIK3R5, PIP4K2A, PKD2, PKHD1L1, PKIB, PKIG, PLA2G4E, PLA2G7, PLCXD3, PLEC, PLEKHA1, PLEKHA4, PLEKHH1, PLIN3, PLIN4, PLK3, PLLP, PLS3, PLSCR4, PLVAP, PLXDC1, PLXDC2, PLXNC1, PLXND1, PMEPA1, PMP22, PMPCB, PODN, POFUT3, POFUT4, POLD2, POLR1C, POLR2C, POPDC1, POSTN, POU2AF2, PPARD, PPIL6, PPP1R42, PPP2R2D, PPP4R3B, PRC1, PRDM11, PRDM2, PRDM8, PRG4, PRKACB, PRKAR2B, PRKCA, PRKCB, PRKD1, PRKDC, PRKG1, PRKX, PRMT7, PROCR, PROK2, PROM1, PROM2, PROX1, PRR5, PRRG1, PRRX1, PRSS55, PRUNE2, PRXL2C, PSD, PSMG4, PSORS1C2, PTAFR, PTCH2, PTCHD4, PTGDR, PTGDR2, PTGER3, PTGER4, PTGIR, PTGIS, PTGR3, PTK2B, PTPDC1, PTPN13, PTPN22, PTPN4, PTPN6, PTPN7, PTPRB, PTPRC, PTPRD, PTPRN2, PTPRO, PTPRR, PUDP, PUS1, PUS7, PVR, PWWP3B, PXDNL, PXK, PYCR2, PYHIN1, QKI, RAB11A, RAB31, RAB33A, RAB36, RAB3D, RAB42, RAB6B, RAB9B, RABL2A, RABL2B, RAC1, RAC2, RAD51, RAD52, RALGAPA2, RAMAC, RAMP3, RAP1GDS1, RASGRF1, RASGRP3, RAVER2, RBFOX2, RBM24, RBM7, RCAN2, RCSD1, RCVRN, RDH12, RECK, RECQL, REEP1, REEP6, REG3G, RELL1, RELT, REM1, RENBP, REPIN1, RESF1, RETN, RETREG2, RFTN1, RFTN2, RGN, RGS12, RGS16, RGS17, RGS18, RGS22, RGS3, RGS4, RGS7, RHCG, RHOC, RHOH, RIC1, RIC3, RIMS1, RIMS2, RIPOR1, RMND5A, RMP64, RNF128, RNF14, RNF157, RNF166, RNF213, RNH1, ROBO1, ROPN1B, ROR1, ROR2, RORB, RPL13, RPL14, RPL27A, RPL37, RPP14, RPS19, RPS20, RPS23, RPS3, RPS6KA1, RRAGB, RRM2, RSAD2, RSPH14, RSPH3, RSPH4A, RSPO3, RSU1, RTL3, RTL9, RTN1, RTN4, RUNX1, RUNX2, RUSC2, S100A3, S1PR5, SACM1L, SAMD15, SAMD3, SAMD4A, SAMD5, SAMD8, SAMD9L, SAMSN1, SASH3, SATB2, SAXO2, SAXO6, SBNO2, SCARB1, SCARF1, SCD, SCG2, SCGB3A1, SCIMP, SCML4, SCN2A, SCN3B, SCN7A, SCRG1, SCUBE3, SCYL3, SDC1, SDC3, SDK2, SDS, SEC11A, SEC14L5, SEC23A, SEC24D, SEC31A, SELPLG, SEMA4A, SEMA4G, SEMA5A, SEMA6B, SEMA6D, SENP8, SERPINA6, SERPINB7, SERPIND1, SERTM1, SESN1, SETD7, SF1, SFMBT2, SFRP4, SGCA, SGCD, SGIP1, SGK1, SGTB, SH2B1, SH2B3, SH2D1A, SH2D2A, SH2D3C, SH3GLB1, SH3KBP1, SH3PXD2A, SH3PXD2B, SH3RF2, SHC1, SHF, SHISA3, SIAH3, SIGLEC10, SIGLEC11, SIGLEC12, SIGLEC14, SIGLEC5, SIGLEC7, SIGLEC8, SIGLEC9, SIPA1, SIRPG, SIT1, SLA2, SLAMF1, SLAMF6, SLAMF7, SLAMF8, SLC10A6, SLC11A1, SLC11A2, SLC12A8, SLC13A5, SLC15A2, SLC15A3, SLC16A4, SLC16A7, SLC17A8, SLC19A3, SLC20A1, SLC22A3, SLC25A42, SLC26A3, SLC27A1, SLC28A3, SLC2A13, SLC2A3, SLC2A4, SLC31A2, SLC35A1, SLC36A1, SLC37A2, SLC38A12, SLC39A14, SLC39A3, SLC39A8, SLC44A2, SLC45A3, SLC47A2, SLC4A2, SLC4A4, SLC4A8, SLC5A8, SLC6A1, SLC6A11, SLC6A13, SLC6A17, SLC6A2, SLC7A2, SLC8A3, SLIT1, SLIT2, SLITRK4, SLX4, SMAD6, SMIM3, SMOX, SMPD1, SMPD3, SMPDL3A, SMTN, SMYD3, SNAP91, SNRPN, SNTN, SNX5, SNX8, SOBP, SORBS2, SORBS3, SORL1, SOX13, SOX8, SP140, SPA17, SPAG17, SPAG6, SPAG8, SPAG9, SPARC, SPATA13, SPATA18, SPATA24, SPATA31A6, SPATA4, SPATA6, SPATC1, SPDEF, SPECC1, SPEF2, SPHK1, SPHKAP, SPIB, SPIC, SPN, SPOCD1, SPRTN, SPSB1, SPSB4, SPTAN1, SRGAP3, SSTR1, SSTR2, ST6GAL2, ST6GALNAC1, ST7, ST8SIA1, ST8SIA4, STAB1, STAP1, STAR, STARD4, STARD8, STEAP4, STK10, STK16, STOM, STPG4, STRA6, STX11, STX12, STX2, STXBP5, SUCNR1, SUGCT, SULF1, SULT1A1, SUN2, SV2B, SVIL, SWSAP1, SYAP1, SYBU, SYNC, SYNE1, SYNE3, SYNPO2, SYT10, SYT14, SYTL3, TACC2, TAF12, TAF1A, TAFA2, TAGAP, TAMM41, TANGO2, TAOK3, TAPBP, TARS3, TASL, TASP1, TAT, TBC1D1, TBC1D10A, TBC1D28, TBL1Y, TBX18, TBX3, TBXA2R, TC2N, TCEAL1, TCF12, TCF21, TCF23, TCF4, TCIRG1, TCP11, TCP11L1, TCP11L2, TCTN2, TEK, TEKT1, TERF2, TESMIN, TESPA1, TET2, TEX11, TEX9, TFAP4, TFB2M, TFEB, TFEC, TFF3, TFPI, TFRC, TG, TGM3, THBS1, THBS2, TIE1, TIFAB, TIGD4, TIMD4, TIMP3, TJP2, TK2, TLL1, TLN1, TLR1, TLR2, TLR6, TLR7, TLR8, TLX2, TM4SF19, TMC8, TMEM106A, TMEM119, TMEM131L, TMEM132D, TMEM154, TMEM156, TMEM161A, TMEM163, TMEM198, TMEM212, TMEM232, TMEM253, TMEM255B, TMEM52B, TMEM59L, TMEM67, TMOD2, TMPRSS3, TNC, TNFAIP3, TNFAIP8L2-SCNM1, TNFRSF8, TNFRSF9, TNFSF18, TNFSF8, TNN, TNXB, TOGARAM1, TOGARAM2, TOM1, TOMM20, TOR1B, TOX3, TP53INP2, TPM1, TPPP, TRABD2A, TRAF1, TRAF2, TRAM2, TREM1, TRHDE, TRIM27, TRIM45, TRPV6, TSGA10, TSPAN1, TSPAN11, TSPAN17, TSPAN3, TSPAN31, TTC12, TTC22, TTC29, TTC5, TTLL10, TTLL2, TTLL4, TUBA1C, TUBB3, TWIST1, TXLNA, TXLNG, TYMP, TYRO3, UACA, UBA52, UBAP1, UBE2QL1, UBXN10, UFC1, UGCG, UGP2, UGT1A6, ULK4, UMODL1, UNC5B, UNC5C, UNC80, UPP2, USH1C, USP2, USP30, USP40, USP44, USP51, USP54, UTP25, UXT, VASH1, VCAM1, VCAN, VDR, VEGFC, VENTX, VGLL3, VGLL4, VIL1, VIPR1, VIT, VLDLR, VMO1, VPS33B, VPS37C, VSTM4, VWA3A, VWA3B, VWA5B1, WASF3, WDFY4, WDR20, WDR35, WDR54, WDR62, WDR73, WDR77, WDR87, WFIKKN2, WIPF1, WIPF3, WIPI1, WNT2B, WNT8B, WWP2, XCR1, XKRX, XPNPEP2, XYLT1, YAP1, ZAP70, ZBED3, ZBP1, ZBTB12, ZBTB33, ZC2HC1C, ZC3H12D, ZC3HAV1L, ZC4H2, ZCCHC12, ZCCHC18, ZDHHC18, ZEB2, ZFHX4, ZFP2, ZFP3, ZFYVE21, ZFYVE9, ZIM2, ZKSCAN3, ZMAT3, ZMYND12, ZNF132, ZNF133, ZNF136, ZNF14, ZNF197, ZNF219, ZNF232, ZNF253, ZNF273, ZNF275, ZNF32, ZNF331, ZNF334, ZNF365, ZNF366, ZNF384, ZNF385B, ZNF385D, ZNF391, ZNF429, ZNF43, ZNF431, ZNF433, ZNF440, ZNF469, ZNF487, ZNF493, ZNF497, ZNF506, ZNF516, ZNF536, ZNF563, ZNF607, ZNF655, ZNF660, ZNF664, ZNF669, ZNF681, ZNF69, ZNF708, ZNF709, ZNF737, ZNF738, ZNF791, ZNF804A, ZNF816, ZNF823, ZNF835, ZNF85, ZNF91, ZPLD1, ZSCAN10, ZSCAN12, ZSCAN21, ZSCAN4
Column: oncotarget-07-25930-s003.xls-508-mRNA_HUGO_symbol
Caption: length reconstructed transcripts. For the 293 tumor samples with both mRNA-seq and miRNA-seq data (**Table S2**)

Paper: PMC5041955 (part 1 of 4)
